Paper: PMC9581708
Gene lists read by software from the paper's tables and supplementary files (Rummagene). Names were converted to human gene symbols, whatever the organism studied; row order is not kept.

Column: BMRI2022-1371315.nxml--GENE
Caption: BAK1 and CYCS had relatively higher risks and were associated with poor survival rates (**Table 1**)  5 prognostic genes associated with pyroptosisBAK1CYCSNLRC4NLRP1NOD1
Genes (5): CYCS NLRP1 NOD1 NLRC4 BAK1
